Source: Rummagene, which extracts columns of genes from supplementary tables. Genes are given as human symbols even where the study used another organism, and not in the table's order.

Genes (5): GAPDH, NMU, NMUR1, NMUR2, NTSR1
Column: 13046_2021_2073_MOESM1_ESM.docx-1-Gene_name
Caption: human NMU receptors [9] with an exact, determined by us, half-life in human plasma t**1**  Additional file 1: Table S1. NMU peptides sequence and stability data (the major biodegradation sites are indicated with a backslash). Table S2. TaqMan Gene expression probes and primers. Table S3. Antibodies used for integrin staining for FACS analysis. Supplementary methods. Mass spectrometry analysis. Calcium mobilisation quantification. Calcium mobilisation representative movies

Paper: PMC8422652
